Source: Rummagene, which extracts columns of genes from supplementary tables. Genes are given as human symbols even where the study used another organism, and not in the table's order.

Genes (6): CASP8, FLACC1, HLA-DQA1, SCAND3, TRAK2, TRIM27
Column: fgene-10-00406.nxml--Unnamed_4
Caption: results for the case-control analysis in the two South African populations are summarized in **Table 2**  Case-control association results for Black and Mixed Ancestry South AfricansGenecCASP8ALS2CR12TRAK2/ALS2CR12TRAK2ZBED9TRIM27MUC21/HCG21HLA-DQA1LEMD2/IPSK3

Paper: PMC6504765
